Gene lists read by software from the paper's tables and supplementary files (Rummagene). Names were converted to human gene symbols, whatever the organism studied; row order is not kept.

Genes (8): ACAT2 ELOVL6 GAPDHS HSPB1 INSR LDHA MB PCK1
Column: 12864_2021_7410_MOESM11_ESM.docx-0-Gene_abbreviation; 12864_2021_Article_7410.nxml--Gene_abbreviation
Caption: glycolipid metabolism pathway under hypoxia stress by qRT-PCR, with the primers shown in Table **S3**  Additional file 11: Table S3. Sequences of primers used to amplify differentially expressed mRNAs

Paper: PMC7866651
